Paper: PMC5632457
Source: Rummagene, which extracts columns of genes from supplementary tables. Genes are given as human symbols even where the study used another organism, and not in the table's order.

Column: OMCL2017-3269379.nxml--Variable_s
Caption: 0.765, and E2F3 (AUC = 0.761) in differentiating between cancer specimens and noncancer tissues (**Table 2**)  ROC curve of miRNA-34a and target genes in renal cancer and normal tissuesLower boundmiR-34aMETE2F3SOX2TGFB3DFFATP53INP2Combined first three markersAll combined markers
Genes (6): E2F3, MET, TP53INP2, DFFA, SOX2, TGFB3

Column: 3269379.f1.xlsx-miRNA-Target_interactions-Unnamed_1
Caption: Table S1. Experimentally validated targets of miR-34a-5p in the literature. Table S2. Correlation analysis of miRNA-34a and target genes and proteins in renal cell carcinoma patients. Table S3. Correlation analysis between expression profile and clinicopathological characteristics in renal cell carcinoma specimens. Table S4. Experimentally supported miR-34a-5p functional annotation. Table S5. Enrichment analysis of miRNA-34a targets on numerous biological process. Table S6. Enrichment analysis of miRNA-34a targets on cancer KEGG pathways. Figure S1. Correlation analysis of miR-34a with the tested target genes and proteins. Chromosomal location is shown (numbers), blue line: inverse correlation, red line: positive correlation, continuous line: p < 0.01, interrupted line: p < 0.05. Figure S2. Schematic representation of the target genes and the predicted miR-34 binding sites. Base pairing of miRNA-target interactions by microRNA.org web server (photo A-F) and miRTarBase v20 (photo B, G-J). Figure S3. Protein-protein interaction using STRING network analysis. The network is composed of 11 protein nodes and 20 edges representing protein-protein associations, with the following settings: minimum required interaction score of medium confidence (4.0), no extra interactors, and disable structure previews inside network bubbles. The network clustering coefficient was 0.82 and protein-protein interaction (PPI) enrichment p value was 4.77e-07. The line colors of edges indicate the type of interaction evidence; pink for experimentally determines, blue for curated database, and green for text mining
Genes (10): TGFB3, VEGFA, BCL2, E2F3, MET, SOX2, TGFB1, DFFA, TP53INP2, TP53

Column: 3269379.f2.docx-0-Supplementary_Table_S2_Correlation_analysis_of_miRNA-34a_and_target_genes_and_proteins_in_renal_cell_carcinoma_patients; 3269379.f2.docx-1-Supplementary_Table_S3_Correlation_analysis_between_expression_profile_and_clinicopathological_characteristics_in_renal_cell_carcinoma_specimens
Genes (8): MET, TGFB1, VEGFA, E2F3, TGFB3, DFFA, TP53INP2, SOX2
